Paper: PMC10835215
Source: Rummagene, which extracts columns of genes from supplementary tables. Genes are given as human symbols even where the study used another organism, and not in the table's order.

Column: cir-23-0440_supplementary_table_s1_suppst1.docx-0-Target_gene
Genes (6): MRC1, GAPDH, IL10, CD163, IL6, CD86
